Source: Rummagene, which extracts columns of genes from supplementary tables. Genes are given as human symbols even where the study used another organism, and not in the table's order.

Genes (6): F3 F2 F5 F8 F7 ATP5PF
Column: fphar-13-967106.nxml--Batch_No; fphar-13-967106.nxml--Formulation
Caption: et al., 2015. The results of the test for self-emulsification time are displayed in **Table 4**  Percentage transmittance, emulsification time, clarity, cloud point, globule size, zeta potential, and polydispersity index data are presented as means (n = 3) ±SDF1F2F3F4F5F6F7F8

Paper: PMC9577179
